Paper: PMC6876835
Source: Rummagene, which extracts columns of genes from supplementary tables. Genes are given as human symbols even where the study used another organism, and not in the table's order.

Column: pone.0224379.s007.xls-Targeted_capture_seq_probe-Unnamed_4
Caption: **S1 Table**  A list of 242 genes and information of genomic location used for targeted sequencing.(XLS)  Click here for additional data file
Genes (236): ABL1, ABL2, ADGRV1, AKT1, AKT2, AKT3, AMER1, APC, AR, ARAF, ARID1A, ARID2, ASH1L, ASXL1, ASXL3, ATM, ATR, ATRX, AURKA, AURKB, AXL, BAP1, BARD1, BIRC3, BIRC6, BLM, BRAF, BRCA1, BRCA2, BRD3, BRD4, BRD7, BUB1, CASP8, CBL, CCND1, CCND2, CCND3, CCNE1, CDH1, CDH10, CDH9, CDK12, CDK4, CDK6, CDK8, CDKN1B, CDKN2A, CDKN2B, CDKN2C, CEBPA, CEP350, CFTR, CHD2, CHD4, CHD5, CHD7, CHEK1, CHEK2, CREBBP, CRKL, CTNNA1, CTNNA2, CTNNB1, CTNND2, CTSK, CTTN, CUL3, DACH1, DAXX, DDR2, DNMT1, DNMT3A, DNMT3B, DOT1L, EGFR, EP300, EPCAM, EPHA1, EPHA2, EPHA3, EPHA4, EPHA5, EPHA7, EPHB1, EPHB4, ERBB2, ERBB3, ERBB4, ERG, EZH2, FAT1, FAT2, FAT3, FAT4, FBN2, FBXW7, FES, FGFR1, FGFR2, FGFR3, FGFR4, FOXP1, GATA1, GATA2, GATA3, GNA11, GNA13, GNAQ, GNAS, HDAC1, HDAC2, HDAC3, HDAC5, HDAC6, HDAC7, HDAC9, HRAS, IDH1, IDH2, IGF1R, IKBKE, IL7R, ITGB1, ITGB3, JAK1, JAK2, JAK3, KDM5A, KDM5C, KDM6A, KDR, KEAP1, KIT, KLHL1, KLHL6, KMT2D, KRAS, LAMA2, LAMA3, LAMB3, LAMC2, MAP2K1, MAP2K2, MAP2K4, MAP3K1, MAP3K8, MAP3K9, MAPK1, MAPK9, MBD1, MBD2, MDM4, MET, MLH1, MTOR, MYC, MYCN, NF1, NF2, NFE2L2, NFKBIA, NKX2-1, NOTCH1, NOTCH2, NPM1, NRAS, NSD1, NSD3, PAK3, PBRM1, PDGFRA, PDGFRB, PDK1, PIK3C2A, PIK3C2B, PIK3C2G, PIK3C3, PIK3CA, PIK3CB, PIK3CD, PIK3CG, PIK3R1, PIK3R2, PIK3R3, PIK3R6, PPFIA2, PPP2R1A, PRB1, PRB2, PRKCI, PTCH1, PTEN, PTK2B, PTPN11, PTPRD, RAC1, RAD50, RAD51, RAF1, RASSF1, RB1, RELN, RHOA, RICTOR, RIT1, RPS6KA1, RPTOR, SETD2, SIRT1, SIRT2, SMAD2, SMAD3, SMAD4, SMARCA2, SMARCB1, SMO, SOCS1, SOX10, SOX2, SRC, STAT3, STAT4, STK11, STYK1, TERT, TET2, TGFBR2, TOP1, TP53, TP63, TRIO, TSC1, TSC2, VHL, XPO1
